Paper: PMC9818835
Gene lists read by software from the paper's tables and supplementary files (Rummagene). Names were converted to human gene symbols, whatever the organism studied; row order is not kept.

Column: cancers-15-00285.nxml--Gene
Caption: to confirm this by RT-PCR analysis in these ovarian cells and are presented in **Table 5**  Analysis of representative genes differentially expressed by NCX4040 (5 µM) treatment by RT-PCRHMOX1/OX1CHAC1NFKB1VEGFAIL-6COX2RAD51GADD45
Genes (7): CHAC1 GADD45A IL6 MT-CO2 NFKB1 RAD51 VEGFA
